Gene lists read by software from the paper's tables and supplementary files (Rummagene). Names were converted to human gene symbols, whatever the organism studied; row order is not kept.

Genes (8): FGA, GALNT1, GC, IGF2, MT1E, MTHFD1L, ORM1, SCD
Column: fgene-11-561566.nxml--Name
Caption: whereas 12 genes had a negative correlation that may affect their expression in GC (**Table 3**)  Gene and relationship between differential m6A methylation and gene expression levelsGALNT1MT1EGIFCPEB2PGA5PGA4SLC13A3RPL5PGC

Genes (19): ATP5F1B, BDKRB2, BTNL9, F13A1, GOLPH3L, HES1, IST1, LSS, PANX2, PGA4, PGA5, PGC, PGP, PROC, RPL3, SCOC, TLCD1, TSPAN9, ZFHX3
Column: fgene-11-561566.nxml--Gene_name

Genes (18): ADAMTS8, BMP8B, BTNL9, CEBPA, EBF4, F13A1, FGA, GC, HS3ST4, IGF2, MTHFD1L, NLGN1, ORM1, PLD5, SCD, SHISA9, TLCD1, TSPAN9
Column: fgene-11-561566.nxml--Up-methylated

Genes (8): CPEB2, GALNT1, MT1E, PGA4, PGA5, PGC, RPL5, SLC13A3
Column: fgene-11-561566.nxml--Down-methylated

Genes (460): ABHD11, ACAA2, ACAN, ACOT7, ADAM12, ADAM7, ADAMTS12, ADAMTS2, ADCK5, ADGRL4, ADORA2B, AGMAT, AHCY, AIMP2, AKAP5, AMMECR1, ANGPT2, ANK1, ANKS4B, ANLN, ANXA8L1, AP1S1, APLNR, ARHGAP11A, ARHGAP11B, ARHGEF4, ARPC1B, ASCL2, ASPM, ATAD3C, ATP10B, AURKA, BAIAP2L2, BBS12, BCO1, BMP1, BMP8A, BMP8B, BTBD16, BUB1B, BYSL, C1QTNF6, C1orf216, C4orf46, C5orf34, C9orf40, CACNB1, CAD, CAMK2N1, CAMKK1, CBFB, CBLC, CCDC152, CCDC34, CCDC74A, CCL18, CCL26, CCN4, CCNA2, CCNB1, CCNB2, CCNF, CCRL2, CCT3, CD276, CD300E, CD55, CDC20, CDCA7, CDCA8, CDK1, CDKN3, CDT1, CEACAM1, CEACAM3, CEACAM5, CEMIP, CENPA, CENPE, CENPF, CENPH, CENPI, CENPL, CENPM, CENPO, CENPW, CEP55, CGAS, CHEK1, CHEK2, CHRNA1, CHRNA5, CHST1, CHSY3, CKAP2, CKLF, CKS2, CLDN1, CLDN2, CLDN7, CLN6, CLRN3, COL1A1, COL27A1, COL4A1, COL4A2, COL7A1, COLGALT1, COXFA4L2, CR2, CXCL1, CXCL6, CXCL8, CYP26B1, CYP27B1, CYP2J2, DARS2, DCTPP1, DDX39A, DEPDC1, DGAT1, DHFR, DIAPH3, DKKL1, DLGAP5, DNAAF5, DQX1, DTL, DTX2, DYSF, E2F3, E2F7, ECT2, EGFLAM, ELK1, ELL3, ENC1, ENO1, EPHB2, ESCO2, ETV6, EXO1, FAM151B, FANCA, FANCD2, FAR2, FCGR2A, FERMT1, FGFBP3, FIGNL1, FJX1, FMNL3, FSCN1, FUOM, FUT3, FUT6, FXYD3, GALNT1, GAPDH, GAREM2, GCNT3, GGCT, GINS1, GINS2, GINS4, GJB2, GK, GPATCH4, GPRIN1, GPSM2, GPX2, GTSE1, GUCA1B, H1-3, H1-5, H2AC11, H2AC12, H2AC13, H2AC14, H2AC15, H2AC16, H2AC17, H2AC21, H2AC4, H2AC6, H2AC7, H2AC8, H2BC11, H2BC12, H2BC13, H2BC14, H2BC17, H2BC18, H2BC3, H2BC5, H2BC9, H3C1, H3C10, H3C11, H3C12, H3C15, H3C2, H3C3, H3C4, H3C6, H3C7, H3C8, H4C1, H4C13, H4C15, H4C2, H4C4, H4C5, H4C8, H4C9, HASPIN, HJURP, HKDC1, HMGA1, HMGB2, HMGB3, HMMR, HNF4A, HNF4G, HOXC11, HPSE, IFNGR2, IGF2, IGF2BP3, IGFBP1, IL17RB, IL24, IL2RA, IL6, INHBA, INPP5F, INTS8, JCAD, KCNE3, KCNF1, KCNIP1, KCNJ2, KIF11, KIF15, KIF18A, KIF18B, KIF20B, KIF21B, KIF22, KIF23, KIF26B, KIF2C, KIF4A, KIFC1, KLK1, KRT14, KRT17, KRT80, LAMC3, LCTL, LDAF1, LDHA, LIPG, LMNB1, LMNB2, LMO7, LMTK2, LPGAT1, LRP8, LRRC3, LRRC34, MACC1, MAD2L1, MAP3K20, MAPK15, MARCKSL1, MARVELD3, MBLAC2, MCM10, MCM2, MCM4, MCM7, MELK, MELTF, MEOX1, MEST, MKI67, MMP12, MMP14, MMP3, MROH1, MTFR2, MTHFD1L, MTMR11, MUC3A, MYB, MYBL2, NCOA7, NDC80, NDE1, NECTIN1, NEK2, NETO2, NMU, NOP56, NT5DC2, NUDT1, NUDT15, NUF2, NUSAP1, OBI1, OIP5, ONECUT3, P2RY6, PACC1, PADI2, PAFAH1B3, PAICS, PALM2AKAP2, PAQR4, PARPBP, PARVB, PBK, PCDH12, PCLAF, PCNA, PCSK9, PDSS1, PIMREG, PIWIL1, PKDCC, PKM, PLAU, PLAUR, PLEKHS1, PLK1, PLK4, PLOD1, PLP2, PODNL1, POF1B, POLD3, POLQ, POLR1F, PON2, PPA1, PPIAL4G, PPP1R1B, PRIM2, PRKDC, PRSS3, PSG8, PXDN, PYGB, QPCT, RACGAP1, RAD18, RAD51, RAD51AP1, RAD51D, RAI14, RAPGEF5, RBFOX2, RBL1, RCC1, RCC2, REEP4, RFC3, RHBG, RMI2, RNF125, RNFT2, RRM2, RSU1, RUMY1, RUMY3, S100A10, S100A12, S100A16, S100A3, SCD, SEC14L2, SEMA5B, SERPINB5, SERPINE1, SERPINH1, SGO1, SGO2, SHCBP1, SLC11A1, SLC16A13, SLC27A2, SLC27A4, SLC28A3, SLC35A2, SLC35D4, SLC43A2, SLC52A3, SLC5A1, SLCO4A1, SNX8, SPC24, SPC25, SPIN4, SPTBN5, ST8SIA2, STEAP1, STEAP1B, STIL, STMN1, TFAP2C, TFAP4, TFF3, TGIF1, TICRR, TIPIN, TMEM182, TMEM62, TMEM63A, TNFRSF11A, TNRC18, TOMM40, TOP2A, TP53I11, TPX2, TRAF2, TREM1, TRIM15, TRIM59, TRIM7, TRIP13, TRIQK, TSPAN9, TSPO2, TTK, TTYH3, TUBA1A, TUBA1C, TUBB3, TYMS, UBE2T, ULBP2, UPP1, URB2, USP17L7, USP6NL, VAV2, VMO1, VWA1, VWF, WDHD1, WDR1, WNT5A, XYLT1, ZNF469, ZNF598, ZNF703, ZNF775, ZWILCH, ZWINT
Column: Table_2.XLSX-mRNA_up_Treat_vs_Control-Unnamed_23
Caption: up-regulated genes and 346 down-regulated genes among three paired GC and PCa tissues, respectively (**Supplementary Table S2**)  Click here for additional data file

Genes (335): AAK1, ACACB, ACSM5, ADA, ADAMTSL1, ADH1A, ADHFE1, ADIRF, ADRA1A, ADSS1, AK9, ALDH1A1, ALDH6A1, ALKAL2, AMPD1, AMY1C, ANK3, ANKFN1, ANKRD24, APLP1, APOBEC2, AQP4, ARC, ARHGEF37, ARMC3, ASB11, ASPA, ATP4A, ATP4B, ATP8A1, ATXN3L, B3GAT1, BCL2L11, BEND5, BEX5, BHLHA15, BMP6, BNIP3, C19orf81, C1QTNF9, C22orf23, C5, CA11, CA4, CAB39L, CADM2, CCBE1, CCKAR, CCKBR, CCNJL, CDH19, CDH2, CDH4, CDK18, CDNF, CFAP44, CFC1B, CHIA, CKB, CKMT2, CLCNKA, CLEC12B, CLIC6, CLPSL1, CNTN3, COA3, COBLL1, COL2A1, COL6A5, CPA2, CPB1, CPEB2, CSH1, CTSF, CYFIP2, DBT, DCAF5, DCXR, DNAH6, DNER, DRD5, DUOX1, DUOXA1, ECHDC3, ELOA, EML6, ENAH, ENPP5, ENTREP1, EPB41L4A, EPOR, ERO1B, ESRRG, FABP4, FAM135B, FAM149A, FAM151A, FBXL13, FGA, FGD4, FGF9, FGG, FIGN, FOLR1, FOLR3, FOSB, FRS2, FUT1, FUT9, GABRP, GALNT9, GAMT, GC, GCNT2, GDF5, GHRL, GLUL, GNAZ, GNMT, GPER1, GPR155, GPRC5C, GPT2, GREM2, GRIA2, GRIA3, GRIA4, GRK1, GSTM2, GUCA2B, H2BC18, H3-3B, HACD1, HDC, HIF3A, HIP1R, HOMER2, HPN, HS3ST4, HS6ST3, ID4, INPP5J, IRX2, IRX3, IRX5, ITIH5, ITM2A, KBTBD12, KCNE2, KCNJ15, KCNJ16, KCNQ1, KIAA1958, KIF17, KLK11, KMT2C, L3MBTL4, LCE2D, LCE3A, LDHB, LEFTY2, LEPR, LHFPL5, LIFR, LINGO2, LINGO4, LIPF, LMTK1, LRMDA, LRRN1, LRRTM4, LYPD2, MACROD2, MAF, MAFG, MAMDC2, MAST4, MBIP, MBOAT4, MCOLN3, MOGAT1, MRGPRX3, MST1, MT1A, MT1B, MT1E, MT1F, MT1G, MT1H, MT1HL1, MT1M, MT1X, MVB12B, MYOT, MYRIP, NAP1L2, NBPF3, NECAB3, NEDD4L, NEK10, NLRP14, NMS, NOX3, NPHS1, NPY, NR2E3, NRXN1, OR10K1, OR7A17, OR7G2, ORM1, ORM2, OTOGL, OVOL3, P2RX2, P2RX6, P2RY14, PABPC1L2B, PAIP2B, PALM3, PAPPA2, PAQR5, PCDH11Y, PDE1C, PDGFD, PDILT, PER3, PGA3, PKNOX2, PLEKHM3, PLIN5, PM20D1, PNPLA1, PNPLA7, PRICKLE4, PRIMA1, PRR23C, PTGDR2, PTGER3, PTPN4, PTPRZ1, RAB17, RAB3C, RANBP17, RANBP3L, RAP1GAP, RAPGEF4, RBPJL, RCAN2, REC8, RERGL, RET, RGL3, RGN, RGS7, RNF152, RNLS, ROBO3, RPRM, RPS6KA6, RXRG, S100B, SARDH, SCARA5, SCD5, SCNN1G, SCTR, SCUBE2, SDK2, SERPINA5, SERPINI1, SERTM1, SH2D1A, SH2D6, SH3GL2, SIGLEC11, SIK2, SLC10A1, SLC14A1, SLC14A2, SLC1A2, SLC25A4, SLC26A9, SLC2A12, SLC30A5, SLC60A1, SLC9A3, SMAD5, SMIM11, SNRPN, SRGAP3, SSC5D, STX12, STXBP5L, SUSD4, SYCP2, SYNE1, SYNGR1, SYNPO2L, TCN1, TDRP, THOC6, THSD4, TINAG, TMEM116, TMEM161B, TMEM174, TMEM184A, TMEM229A, TMEM97, TNNT3, TPD52L1, TRIM50, TRPV6, TSC22D3, TTC6, TTR, UBE2QL1, USP9X, VEGFD, VSTM2A, VXN, WASF3, WDFY2, WDR91, WEE1, WIPF3, XYLT2, ZBTB16, ZC3H3, ZFYVE27, ZNF280B, ZNF385B, ZNF493, ZNF682
Column: Table_2.XLSX-mRNA_dn_Treat_vs_Control-Unnamed_23
Caption: up-regulated genes and 346 down-regulated genes among three paired GC and PCa tissues, respectively (**Supplementary Table S2**)  Click here for additional data file

Genes (71): ADAMTS8, ARL8A, ATP5MC3, BDKRB2, BHLHE22, BICDL1, BMP8B, BPTF, BTNL9, CD59, CD93, CDV3, CEBPA, CEP83, CHD3, CKAP4, DCLK1, DPP9, EBF4, EGR3, EIF4G1, ELL, EPB41L4B, F13A1, FEZF2, GNA11, GOLPH3L, GSG1L, H3C13, HDAC4, HDGFL1, HECTD4, HES6, KCTD12, KIAA1217, KLHL33, LCOR, LRRC10B, MED13, MEX3C, NANOS1, NKX2-3, NLGN1, OSBPL1A, PANX2, PCYOX1, PDS5A, PGAP1, PGP, PHLDA3, PLD5, POU3F4, PPP4R1, PRNP, PROC, PTMS, RPLP1, RTN2, SEMA6C, SHF, SHISA9, SLC32A1, ST8SIA1, TCF4, TLCD1, TNPO2, TRMT5, TSPAN9, YWHAH, ZFHX3, ZXDB
Column: Table_1.XLSX-up_Treat_vs_Control-Unnamed_7
Caption: PCa tissues, and we identified 81 up-regulated and 62 down-regulated methylated protein coding genes (**Supplementary Table S1**)  Click here for additional data file

Genes (58): AGBL5, ANG, APOB, ATP5F1B, ATP5MK, CCDC186, CHPF2, EEF2, EIF4G1, EML2, GNL3, HES1, HPS4, HSPA5, HSPA8, IST1, ITIH2, JCHAIN, KHDC4, LSS, LZTS3, MEIS3, MT-ND5, MT-ND6, MT1E, NCAPD2, NDUFAF3, NOSIP, NSRP1, NUCLEOLIN, PAN2, PGA4, PGA5, PGC, PHC2, PHGR1, PLAT, PLCG2, PLXDC1, PNPLA6, PPAN, RALGAPA1, RC3H2, RPL23A, RPL3, RPL32, RPL5, RPS3A, RTL1, SCOC, SLC13A3, TBC1D5, TFF1, TMEM107, TNPO2, TPT1, TRRAP, UBAP2
Column: Table_1.XLSX-down_Treat_vs_Control-Unnamed_7
Caption: PCa tissues, and we identified 81 up-regulated and 62 down-regulated methylated protein coding genes (**Supplementary Table S1**)  Click here for additional data file

Paper: PMC7672124
